Gene lists read by software from the paper's tables and supplementary files (Rummagene). Names were converted to human gene symbols, whatever the organism studied; row order is not kept.

Genes (13): MT-ATP6, MT-ATP8, MT-CO1, MT-CO2, MT-CO3, MT-CYB, MT-ND1, MT-ND2, MT-ND3, MT-ND4, MT-ND4L, MT-ND5, MT-ND6
Column: 1415-4757-gmb-38-2-162.pdf-6-Gene

Paper: PMC4530654
